Paper: PMC11601137
Source: Rummagene, which extracts columns of genes from supplementary tables. Genes are given as human symbols even where the study used another organism, and not in the table's order.

Column: iovs-65-13-53.nxml-Table_1-Unnamed_1
Genes (10): APOE C3 C9 CETP CFH CNN2 LIPC RAD51B TNFRSF10A TRPM3

Column: iovs-65-13-53.nxml-Table_2-Unnamed_1
Genes (6): C3 C9 CETP CFH LIPC RAD51B

Column: iovs-65-13-53_s003.pdf-0-Unnamed_0
Genes (14): ACAD10 ARHGAP21 B3GLCT CIMIP1 CNN2 COL4A3 COL8A1 MMP9 RAD51B SLC16A8 TGFBR1 TNFRSF10A TRPM3 VEGFA

Column: iovs-65-13-53_s003.pdf-1-KMT2E_SRPK2
Genes (11): ACAD10 ARHGAP21 B3GLCT CIMIP1 CNN2 MMP9 RAD51B SLC16A8 TGFBR1 TNFRSF10A TRPM3
